Paper: PMC10691550 (part 3 of 3)
Source: Rummagene, which extracts columns of genes from supplementary tables. Genes are given as human symbols even where the study used another organism, and not in the table's order.

Column: Supplemental_Tables.xlsx-Table_S43-Table_S43_Core_regulatory_transcription_factors_TFs_of_the_rumen_or_stomach_scRNA-seq_data_in_cattle_human_monkey_and_mouse
Caption: d42, d49, d56, and d90 was dissected from sheep and goats (Supplemental Fig. S1A; **Supplemental Table S1**)
Genes (119): TEAD4 ETS1 SOX5 ATF1 CUX1 CBFB MEIS1 ZNF84 ARNT PRDM5 E2F3 ZBTB33 PBX1 JUNB REL ZNF660 KLF3 KLF4 CXXC1 ELK3 FOS AR ATF3 IRF9 RBPJ MEF2A BACH1 EP300 FOSB PITX1 THRA PRDM1 ZSCAN12 PBX2 RBAK ZNF354B ZBTB11 ZNF527 ZKSCAN1 STAT1 YY1 EGR1 NFKB1 NF1 NR3C1 MAFG ZBTB43 NFIB RUNX3 CLOCK ETV2 IKZF2 ASCL1 ZNF445 FOSL2 NFE2L2 HAND1 SOX11 ZFHX3 SFPQ ZNF569 TCF12 GATA1 ELF1 IRF7 MYBL1 FOXO3 TCF7L2 ZFP57 SP3 MEF2D ELK4 E2F7 TEAD1 MAX DDX20 JDP2 SREBF2 CREB1 RXRB CEBPG NFE2L3 IRF3 NFKB2 GRHL1 FOXA1 IRF2 ZNF296 GTF2IRD1 E2F8 GABPA NMRAL1 CENPB ZFP42 POU2F1 TP63 ZNF583 VPS72 ATF6 PLAGL1 ELF2 ATF4 SOX2 USF2 E2F6 ETS2 CREB3 NR2C1 MYC HLTF IRX3 ZNF143 PPARG ZNF667 TCF7L1 SOX6 THRB JUN NFIA

Column: Supplemental_Tables.xlsx-Table_S43-Unnamed_1
Caption: d42, d49, d56, and d90 was dissected from sheep and goats (Supplemental Fig. S1A; **Supplemental Table S1**)
Genes (32): E2F8 NR1D1 KLF11 BCL3 ASCL2 IRF7 E2F7 MGA MYC NUCB1 ATF4 TRPS1 JUNB NFKB1 ATF3 TFDP1 FOSL1 SREBF2 EPAS1 ESRRA YY1 JUN ACAA1 HLF FOS POLR2A NFKB2 NFIX JUND DDIT3 FOSB E2F1

Column: Supplemental_Tables.xlsx-Table_S43-Unnamed_2
Caption: d42, d49, d56, and d90 was dissected from sheep and goats (Supplemental Fig. S1A; **Supplemental Table S1**)
Genes (98): PITX1 E2F4 ETV3 GTF3A SOX10 FOXA3 USF1 MEF2C E2F3 SP4 GATA2 ATF4 MYBL1 RUNX2 IRF8 EGR2 SPI1 CTCF ZNF584 FOXO3 OVOL2 ETS2 ZNF274 SIN3A FOXA1 STAT1 CEBPG NFKB2 ZBTB33 TEAD4 ARID3A POU2F2 ETS1 CREB1 POLR3A NR2C2 RXRG PBX3 ZNF350 JUND THAP1 RBPJ MAFG DLX5 NFE2L2 PBX1 HOXA5 ETV5 PURA FOXA2 ZNF362 RUNX1 SNAI1 CEBPB HNF4A RELB RFX4 BHLHE41 NFATC2 RARA HNF1B YY1 ARNT ZBTB7A FOS JUNB CREB3L1 EZH2 USF2 HINFP TCF3 PRDM16 ERG MGA GTF3C2 EBF1 ZNF236 ZBTB40 THRA ZNF561 REL IRF1 FOSB TCF7 SP2 MEF2A SPDEF HLTF IRF9 LUZP2 ATF3 RUNX3 SOX2 RARB MXD4 SOX4 ELF2 EP300

Column: Supplemental_Tables.xlsx-Table_S43-Unnamed_3
Caption: d42, d49, d56, and d90 was dissected from sheep and goats (Supplemental Fig. S1A; **Supplemental Table S1**)
Genes (29): ESRRA MECOM ELK3 ONECUT2 JUND PBX3 JUN CLOCK ATF4 FOS JUNB FOSB ID4 FOXA1 MXD1 ETS1 ELF1 REL ZNF766 HIF1A CEBPB RAD21 GATA6 MYC MAFG ERG ATF3 EGR1 SOX2

Column: Supplemental_Tables.xlsx-Table_S43-Unnamed_4
Caption: d42, d49, d56, and d90 was dissected from sheep and goats (Supplemental Fig. S1A; **Supplemental Table S1**)
Genes (31): WT1 ESRRA FLI1 JUND SP2 RAD21 FOXP4 STAT5A SREBF2 KLF16 TCF7L2 MSX1 CEBPB ELF1 ETS2 GMEB1 NFKB1 ATF3 EGR3 JUN SETDB1 RREB1 JUNB CREM IRF7 FOSB HES1 PPARG TBL1XR1 IRF6 SPI1

Column: Supplemental_Tables.xlsx-Table_S46-Table_S46_Changes_of_gene_expression_from_rumen_transcriptomic_data_in_previous_studies
Caption: d42, d49, d56, and d90 was dissected from sheep and goats (Supplemental Fig. S1A; **Supplemental Table S1**)
Genes (93): EGF DUOXA2 ADAMTS10 PLA2G3 HDAC9 BPIFA1 EFEMP1 MCEE PGLYRP2 WNT1 CCL20 CEBPB SLC14A2 FUCA1 NFKBIA LIMCH1 LBP OXT KRT4 E2F1 TGFB1 IGFBP3 TBX3 FABP7 MT-CO3 CLDN23 WNT4 IL36A LY6D SOCS3 SOCS1 HMGCL KRT36 CA12 TNF SLC35A3 DUOX1 RPLP1 CDKN2A CA9 GALC ZNF397 GANC PCK2 CA14 BDH1 ILK PPARGC1A MT-CYB ONECUT2 MT-CO1 COL1A2 MT-ATP6 ACAT1 ERRFI1 GSTK1 DUOX2 MX1 SLC26A3 S100A12 PIP GJA1 ADAMDEC1 S100A9 SULT1B1 CA1 SLC9A3 SLC26A9 ZBTB18 HMGCS2 PPARG S100A14 ZNF445 IGFBP5 EYA2 BAZ1B SLC9A2 MUC1 IGF2 EMB SLC14A1 IGF1 CCDC3 SLC34A3 MT-CO2 COL1A1 IGFBP2 CA4 PAX2 RICTOR NTRK1 CXCL8 DTX3L

Column: Supplemental_Tables.xlsx-Table_S47-Table_S47_Changes_of_gene_expression_from_GIT_transcriptomic_data_of_non-rumination_herbivores_in_previous_studies
Caption: d42, d49, d56, and d90 was dissected from sheep and goats (Supplemental Fig. S1A; **Supplemental Table S1**)
Genes (66): KRT20 HSPA6 SLC38A5 PRTN3 GPX2 OCLN ACOX1 AQP8 LYZ MKI67 SOX9 CCL20 MUC3B TGFB1 TNFSF13B SLC38A3 TJP1 HES1 SLC7A7 IL18 IL33 NOS2 ACOX2 BMAL1 SLC15A1 TNF PCNA SLC6A19 KLF4 MBOAT1 CA2 NR1H4 ME1 IL4 GPX1 REG3G DEFB1 SLC16A1 SLC7A1 CLDN3 TLR5 GCNT3 APOC3 CLDN2 LGR5 MUC13 MUC1 CLOCK TJP2 MYD88 CD14 MMP9 PER1 HOXA13 CLDN1 MUC2 DUOX2 SLC16A10 PPARG ALPI IL1R2 LIPH NOXO1 PIGR DUOX1 BMI1

Column: Supplemental_Tables.xlsx-Table_S50-Table_S50_In_rumen_epithelial_cells_genes_from_up-regulated_DEGs_stages_P2_vs_P1_which_were_significantly_P_0_05_correlated_with_Prevotella_copri
Caption: d42, d49, d56, and d90 was dissected from sheep and goats (Supplemental Fig. S1A; **Supplemental Table S1**)
Genes (23): SELENBP1 GPX1 MT-CO1 CHCHD10 SLIRP PPA1 ETFA BLVRB PRDX6 KRT17 UGT1A1 MT-ND2 GLRX MT-CYB MT-ND1 MT-CO2 COXFA4L3 CCDC80 MT-CO3 CA1 MT-ND5 MT-ATP6 TMA7

Column: Supplemental_Tables.xlsx-Table_S51-Table_S51_In_rumen_fibroblasts_genes_from_up-regulated_DEGs_stages_P2_vs_P1_which_were_significantly_P_0_05_correlated_with_Prevotella_copri
Caption: d42, d49, d56, and d90 was dissected from sheep and goats (Supplemental Fig. S1A; **Supplemental Table S1**)
Genes (83): CSRP2 MAP1B CCN2 DPT HDLBP TIMP1 RABGGTB GFRA1 S100A10 FOXO1 ARHGAP29 GLRX ADAMTS2 THBS4 NUCB2 DAB2 TFPI2 CST3 SPARC NME2 BBLN MMP23B HM13 RGMB TXN AEBP1 NUPR1 ARPC1B BGN DNAJB1 HSPA8 CRELD2 ITIH5 ANGPTL2 NIBAN1 ITGBL1 COL3A1 CDK2AP2 PTGS2 JPT1 SARS1 SPTBN1 COPZ2 PMEPA1 HSPA6 COL1A1 SAT1 CCL2 ATP6V1F MAOA TIMP2 RARRES2 CCDC80 FKBP7 CSTB GCH1 MANF TPPP3 CCL11 FSTL1 FAP TCN2 TSPO VKORC1 SOX9 TENT5A SERPINF1 ECM2 IGFBP4 LOXL1 P4HA2 IGFBP7 OGN SSR3 PGK1 CRIP2 DLK1 PDGFRL COL1A2 A2M SELENOW TNFAIP6 COL14A1
